Gene lists read by software from the paper's tables and supplementary files (Rummagene). Names were converted to human gene symbols, whatever the organism studied; row order is not kept.

Genes (1918): DBF4 EIF4EBP1 DUSP11 DDX39A TMEM179B ZNF207 CLK1 MPC1 NDUFA9 SARAF CENPE DLGAP5 COX7B IFI35 RBM42 ROCK1 ITM2A RGS21 MAPRE1 TUFM PARP1 EFHD2 PPIB FKBP11 BTG1 HBP1 MANF MT-ND2 ATP5F1E RGS10 SLC38A2 NDUFB8 GABARAPL1 SKA2 ARPC3 HLA-A EDF1 ITGB3BP GDI2 DCTN2 COPS3 CEMIP2 TSPO HINT1 STAT3 PLIN2 SPATS2L HLA-DRB5 HSPA1B ITGB7 TBX21 PRSS23 IER3IP1 UQCC2 MXD3 CCDC124 ODF2L ATP5PO RPL36AL RPL27A COPZ1 PNN RPS20 DUSP16 NELL2 CBX1 RPS12 NDUFV1 GUK1 PFDN2 KIF4A SH3KBP1 HDAC1 FAM111A CFL1 ITGA4 NDUFA2 YIF1B NOP58 UPP1 STOML2 NAB1 TPX2 CD72 AHSA1 MRPL4 POLR3K PXN HLA-DRB1 COX5A CCT8 NUDT5 MRPS24 MTPN YWHAQ DTL ATP5F1C ATP6V0E2 INO80E BRCA2 SEC13 NUCKS1 ASF1B ZFAND5 RAB8A TECR SUCLG1 KLRK1 S100A11 ATP6V0C VCP NDUFB4 PSMB8 PSMD1 AIP CCT2 NFE2L2 CDK5RAP2 TNFAIP8 MRPS11 PBRM1 H2AC13 ATP5PD UBC TANK RPL9 UQCR10 ITGA1 CD44 SLC2A3 IL7R SPCS2 VDAC2 GSTO1 HDLBP CR2 RSF1 RNF213 TOB1 ERH RPL38 NDUFA1 MTHFD1 HNRNPA0 AKNA MT-ND4L PLP2 SECISBP2L RTN3 KIF11 DNAJB6 RBBP7 TXN COX7A2 MACROH2A1 NKTR ATP6V1F SH3BGRL3 MT1X SAMHD1 ITGAL PSMD8 SON ATP5F1A ACTB CHCHD10 THEMIS SRA1 AP2M1 RHOH CHMP1B TXNDC17 NDUFS8 TPT1 KLRG1 TCEA1 EED HAT1 CD8A TOR3A ARL6IP6 CARS1 MRPL27 TMEM258 DDX46 FOSB HLA-C RNASEK PPP1R12A SSNA1 KIF22 TMUB1 PSMA5 BAD IDS VPS29 RPL26 RPA1 PPA1 NRM SIT1 CENPW ARL6IP4 CHCHD2 POLR2K SELPLG SF1 FUT8 SNF8 MRPL54 GSPT1 SPC25 SRSF9 NRBP1 AKAP13 PRPF38B EEF2 VASP BIRC5 RSRC2 MPHOSPH8 ARHGDIB CITED2 GTF2A2 TIMM10 RAB3GAP1 PGP DNAJB1 EMB PYHIN1 HDAC2 PRDM1 NDUFS7 CCDC88C JOSD1 CYLD FIBP APMAP CD247 COX6A1 SYAP1 DEPDC1B NELFE HCFC1R1 IQGAP1 ZBTB7A RPS27L IVNS1ABP NCOR1 CSNK2B DDIT4 FYN GALNT2 LNPEP CD55 RPL39L FAM107B FCRL6 ANXA5 SOD2 ORAI1 ATF4 UBL7 REL EEF1A1 RGCC RPL31 ELAVL1 TOPBP1 RACK1 ASXL2 ADGRG1 CDK2 HSPA8 PRPS2 PDAP1 CHD1 CSRP1 RHOC NDUFA3 HNRNPU CD99 BCLAF1 PIM1 BRD2 ISG15 CYB5A NR4A3 TNFRSF1B NINJ1 IL2RB VDAC1 MYL6 TCF19 PER1 RALA SPON2 RALY SH3BGRL OXCT1 GINS2 TCP1 SRSF5 RNF7 CD28 KPNA2 EIF4H ID3 RIPOR2 CD9 PAG1 FOXP1 CD82 LSM7 PPP1R15A NUDCD2 MAPK1 ZNF683 SUMO1 NSD3 RFC5 DRAP1 DGKZ EEF1E1 CDCA3 GZMA GTF2B RPL28 TPGS2 CDCA8 PSMC2 RASA3 MGAT4A HSD17B10 MELK SERPINB1 CDC45 NUDT21 SNRPE LTAP1 VAMP5 CCNB1 UHMK1 TXNL4A IQGAP2 N4BP2L2 AOAH NXT1 VPS25 HSPE1 ARL8B FYB1 ODC1 SKAP1 NUCB1 ARRB2 MZT2A H3C4 BTG2 RALGAPA1 GPBP1 RPL30 PSMD4 HSBP1 UQCRFS1 VOPP1 FAM177A1 TSC22D3 KRTCAP2 CCT5 EZR DUSP1 TAGLN2 PRKAR1A IFITM3 PEBP1 CRYBG1 H1-4 NHERF1 VPS37B ELF1 MRPL57 EBP CYBA ARL3 TESC CMC1 SUB1 SDHC EEF1B2 KLF13 CNIH1 GTF3C6 ESCO2 ARL6IP1 KLRC1 PSIP1 PDCD1 PABPN1 SARNP CTNNB1 VIM CLIC3 GMNN SPN MT1F HMGN1 OTUB1 PHPT1 ATP5F1B P2RY8 IFITM2 RAD51C ODF2 CXCR3 RPL13 TBCB TIMP1 ATP5IF1 XRCC6 DEDD2 SLC16A3 MAD2L1 WDR12 RAB8B PPP4R2 CKAP2 RANBP1 ELOB ORC6 RAC1 ARL6IP5 RASSF1 SRSF10 RAB27A PRDX2 TUBA1C SLC25A52 PABPC1 MCM3 PPP4C JUND NDUFAB1 CALR RPN1 LAMTOR5 NIPBL ADK SNRPB H4C3 GPR183 CRIP1 DUSP12 AHNAK SNX9 HIF1A AAK1 TGFBR2 CCNA2 TRAPPC1 ATXN1 CDC42SE2 ANXA2 CELF2 LAMTOR2 SAR1B MKI67 PNKD RPS18 PHTF2 RPS19 ARHGDIA RTN4 H2AX IKZF1 RBM17 POP7 RPL22L1 YWHAH NSD2 RSRP1 MYCBP TNF DDX21 CPNE1 PSMF1 ERN1 IGF2R CCT7 PPP1CB MIS18BP1 CLIC1 DYNLT3 RHOB COX8A PCLAF EIF5 TAP1 DAD1 UQCR11 SERBP1 NOP10 HIPK1 NCOR2 CREM NUTF2 UBA2 RFC3 RASSF5 PDCL3 KLRC2 POLE4 CKLF UBE2V1 NEIL3 KPNB1 SELENOH CD74 GLUL CDC123 SRGN CIAO2B PTTG1 ANXA1 ZFP36 KMT2A MPC2 KIR2DL4 UBE2D3 COX5B TMED9 CAPNS1 TNIP3 NCAPD3 BCL2L12 CCT3 ADRB2 NDUFS3 GPX4 RPS23 RAB5IF NFKBIA PPP1R7 HNRNPD ELOVL1 SELL UBE2I CYB5B DIAPH1 ATP6V0B FABP5 RBM39 RGS22 XBP1 CLSPN EIF1 STMP1 CARHSP1 MACF1 PSME2 IL6ST ELP5 BTG3 RPS15A IFT25 MRPS16 KLF3 UQCRC1 CLTA DDB2 RAD23A CD96 SEC11A COA6 TBC1D10C CBFB RFC2 CXCR6 PUF60 KLRF1 NDC80 TNFSF10 GNAS RPS13 HELLS SYNE2 HSP90B1 NDUFB11 LCP2 PPP5C HMGA1 ACTR1A CSTB NUF2 MDH1 GPI FLNA H1-3 COMTD1 MYL12B APIP PCNA TAF1D SASH3 PMAIP1 ORMDL3 B2M PCBP1 ATP5MG CD164 SNRPG EMD BST2 MYBL2 BSG FUS RNASEH2B RPLP0 CD69 SNRPD2 C22orf39 RBM25 MCM4 ARPC1B ARF4 SIVA1 MYBL1 GYG1 MYL12A ANXA11 GCC2 RGS1 RPL17 HJURP ABI3 VMP1 VKORC1 BBLN ACP1 STAM CENPA TMED2 MAT2B DHX15 ARAP2 TSPYL2 PIN1 NDUFB2 KIF23 FCER1G MYCBP2 SCAF11 UFD1 SF3B2 RPL8 TES COX6B1 SKP1 IFI27L1 PDE4B MASTL CKAP2L RPL37 NR4A1 TRIM28 MAPRE2 FKBP5 SDHD AP1M1 CAPN2 CCDC167 YPEL3 SEPTIN1 PYCR2 NOP53 CTSC MTHFD2 KLF6 NDUFS6 CORO1A PSENEN MOB1A ATP5MK MCL1 ABRACL PLK3 AKIRIN2 PCED1B MRPL11 LGALS1 ATP5MC2 HACD3 YY1 ANKRD28 UBE2N MT2A RPS29 POLR2J AREG ATP6V0E1 ZFAND2A IAH1 S100A10 AP2S1 RPS27 SLA TIGIT GPR171 LSM6 USP39 IFI27L2 PSMA3 TRAPPC12 HIRIP3 TPRKB HLA-DQB1 SPCS1 JUNB SGMS1 MZT1 H2AZ1 TMEM238 MCRIP1 JUN SAMSN1 LYST ANLN PPIH RPL12 DCPS ARID4B COX6C SIRPG REEP5 TGIF1 SNRNP25 PDE3B KDM6B SMC4 PIK3R1 STAG1 MAD2L2 PTPRE CCT6A NENF TIPRL NELFCD RPL11 ANP32E KIF14 XCL1 METRNL YWHAE PSME1 CD7 PBXIP1 H1-10 TUBA1B ATAD5 SRSF3 DHFR CIAO2A DEK ATP5F1D CBX3 RPS28 SRSF11 ZWINT FEN1 CD151 PARVG GALM MED30 DUSP2 CBLB ACTN4 PDCD10 PNP BIN2 MT-ND1 CLDND1 HLA-B ATP2B1 ADGRE5 CYB5R3 ST13 PRDX3 PFKL CALM3 CDKN2A PRDM11 NUDT1 LSM3 PSMA2 ITK NFATC2IP ARF5 RPS27A MDH2 BCAS2 HPRT1 VRK1 UBE2S XPO1 DYNC2I2 GZMK SMC2 CX3CR1 GLRX3 CEP57 PHB2 NAA38 SAMD3 TXNL1 TLN1 ADSS2 SOCS3 IRF2BP2 NR3C1 KNL1 CEP152 ITGB1 CAPG RAN CDK1 RAD51 TOX POMP AP1S1 PRNP UTRN BARD1 RPLP1 WDR54 CNTRL TUBB RPS4Y1 H3-3A PDCD11 GNAI2 TWF2 CCND3 SLA2 MYO1F CSE1L CD63 LDHB FASLG HNRNPA2B1 RPL26L1 SLC25A1 CLEC2B IL2RG NABP2 RPL32 DDIT3 MT-CO3 MSI2 PPM1G TYMS ENSA ACTG1 SLC3A2 SH2D1A IRF7 MYL6B GGCT TAP2 APRT HADH PSMB1 NCAPG MCUR1 POLR2I TSTD1 PPP2R1A ATP5PB PIGQ RFC1 SHMT2 GPAA1 MT-ND6 GSTK1 MIF CDC6 PKMYT1 CENPN ZFP36L1 ZDHHC12 TNFAIP3 H2AC11 WNK1 RPS16 EVI2A ETF1 RNF125 CCNH EMC9 CYCS BOLA3 NDUFC2 HM13 DDX17 CNOT6L RNASEH2C ACTL6A FAM111B FKBP1A TRA2B SHCBP1 ARHGAP30 YME1L1 S100A6 NHP2 ANP32A ARID5A PTGES3 GET3 CXCR4 ATP8B4 CENPU CNN2 H2AC12 RAP1B GLS LSP1 NUSAP1 PAPOLA CAST PSAP CCDC34 HSPA1A GNG2 FLT3LG GLRX PNRC1 HNRNPH1 RPS5 LUC7L2 TALDO1 HNRNPLL EIF4E2 EIF6 ANKRD44 RPSA LAP3 PHB1 KRT86 GEM CDKN2C HSPA5 TROAP CD3G PTPN4 TXN2 LITAF SDF4 CDK6 IER2 IFNG APOBEC3C RSRC1 TTF2 BCL2 CDCA7 TK1 RAB10 CDKN2D PLAC8 RABAC1 CD52 MYO1G STRAP MAGOH PRELID1 CDKN1A HSPD1 POLR2H TMEM160 NAMPT CTLA4 CMTM6 OSTF1 MAP4K1 TFDP1 RHEB TMEM70 HNRNPF HSP90AA1 RPLP2 BCL11B CAP1 UBE2F TCF25 WDR1 HMGB1 NUCB2 APOBEC3H NASP KGD4 SF3B1 PARP8 PSMB11 FAF1 DIAPH3 ILF3 RESF1 OXNAD1 RPL5 DTYMK SBDS JARID2 TAF15 CDK4 ECHS1 ZFP36L2 CYRIB SRRM2 CISD2 HMMR RCAN3 SRGAP3 TMEM14C EZH2 NUP210 NDUFB6 HMGB2 POLR2E SRSF7 CNPY3 SYTL1 RPL18A DDT DNAJC9 PCM1 ATP5ME TPM4 BRK1 ITGB1BP1 GUSB PSMC1 HLA-DRA DOCK8 BUB1 CENPP YBX1 ADD3 UHRF1 VPS4B SMC6 CFLAR CXCL13 RUVBL2 PSMD2 HMGN2 UQCRH SCAND1 SERF2 ELOC RHOA DNPH1 TTC38 EMC4 EMP3 SPTAN1 RBBP8 LDLRAD4 PRDX6 LMF2 EMC6 MRPL28 HLA-DQA1 DCTPP1 LIMD2 CDV3 PAFAH1B3 POLD2 H1-2 ATP5PF NFYC PLK1 GABARAP TRIM22 PHLDA1 SLC43A3 SEPTIN7 CCNB2 NCAPH RRP7A CYFIP2 ACP5 SC5D MT-ATP6 CD8B2 ASPM RGS11 RPS4X RAD21 LIG1 XCL2 CSF1 RAB5C TRNAU1AP LRRC59 TPR MT-ND4 IFI16 TMEM18 DNAJB11 GTSE1 SEC61B ARPC2 ZEB2 THOC3 PDZD11 CACYBP RPL36 CALM1 S1PR1 RPL34 PFN1 MTCH2 SUPT4H1 CST7 CENPH HLA-DMB TMSB10 WDR76 ETFA ZBTB1 CD81 STIP1 EEF1G RNASEH2A ITM2C STAT1 RPS6 COA3 BATF SF3B4 ATAD2 KLRB1 TENT5C PCBP2 MT-ND3 SLC5A3 FOSL2 TFRC H2AZ2 UBE2C LTB RPL13A NDUFB10 RGS2 IL32 RAB11B CPSF6 NKG7 PGK1 NDUFA12 SNRPD1 SELENOK PAIP2 DOK2 NDUFS5 GLIPR2 NGFR PDIA6 SRI CFAP20 SPOCK2 RPS8 TPI1 ITGAE MRPL52 SNX5 HADHA FNBP1 ENTPD1 RHBDD2 AURKAIP1 DECR1 KIF15 LAG3 MEA1 CAMK4 PSMB5 ANP32B LGALS12 MZT2B SNRPA RECQL MCM5 ISCA1 SCML4 GSS LY6E PRC1 BUB3 SEM1 CTSA KTN1 RPL37A HDGF UBE2L6 PPP1CA TMX1 LAGE3 SDF2L1 ILK SERPINB9 DCK TRAPPC11 SRP14 APBB1IP COX16 CCL5 PHF19 HP1BP3 MX1 CD22 HMGN3 PAXX PSMC4 POLR2G DCXR HNRNPAB CYTH1 SKIL STK38 PSMD9 PGD CASP1 ATG3 ARF1 PPP1CC SNAP47 PRDX1 PMM1 AASDHPPT SQSTM1 EIF4A2 EWSR1 TNFSF9 LAMTOR1 ALYREF RAB1B MCM6 NDFIP2 HOPX P4HB TMBIM6 BABAM1 YARS1 ECH1 MICOS10 RBBP4 SRSF4 SOD1 EIF4A3 NFKBIZ MATK ETS1 ADSL PSMA6 TUBA4A RPS21 PPDPF TYROBP ARID5B PSMA7 DNAJB9 C11orf58 UBA52 RPL4 DNAJA1 PDE4D YEATS4 MMADHC BIRC3 TMEM14B PCMT1 APOBEC3G FANCI SAP18 CYC1 ACTR2 SLC25A31 PTGER4 SCP2 DNMT1 CDC20 PLEKHJ1 TMEM107 ARPC5L C1orf21 PTMS PLSCR1 SF3B6 FIS1 DNAJC8 HNRNPA3 LSM2 EIF4E PSMB2 PTMA LAPTM4A RACGAP1 DIP2A TUBB4B CAPZB EIF2AK2 UCP2 TNFRSF18 EGR1 TERF2IP PTP4A2 OAZ1 RPL10A SERP1 GZMM GATA3 PSMG2 RPS10 SLC25A51 EXOSC8 SET GNB2 CD58 TLE4 IFI6 MRPL22 EIF5A ATF7IP CUEDC2 ACOT7 PPP2R5C CDCA2 RBM38 CKS2 GMPS USP15 GPR65 SCLT1 THRAP3 RER1 AKIRIN1 NDUFB1 COX17 PRKCH CLEC2D HERPUD1 RELB GPR174 GBP2 DGCR6L NONO SAE1 DYNC1H1 BTN3A2 CBX5 TMSB4X NDUFB9 SYNE1 CENPK OLA1 PSMC3 TGFB1 HMGXB4 SRPK1 H2AC17 NDUFV2 MT-CO1 MCM7 FMNL1 RRM2 C12orf75 MRPS15 GLO1 SRP9 AP3S1 CDCA5 TAF7 KMT2E MRPS12 SYNGR2 RPA3 CDCA4 CYTIP TMEM14A ETHE1 FGFBP2 SAC3D1 PMVK WSB1 PSMC5 PRIM2 RPL39 DCTN3 MRPL18 IDH2 ARHGAP11A SLC7A5 C1orf35 PBDC1 RBM8A KLRD1 ELL2 GIMAP4 WDR11 ZAP70 KLRC4 RBL2 DAZAP1 CCNI SUN2 EIF3E RPS26 UBE2L3 YTHDC1 MT1E SSRP1 TIPARP BTLA H2BC9 ECT2 TOP2A CCL4 UBALD2 PDIA3 H3C2 KEAP1 DDX3X NCAPG2 ATP1B3 BRCA1 NAA50 ATM PET100 H3-3B HLTF ARPC5 SDCBP SLC25A5 CDC25B HLA-DPB1 LMNB1 RPL7 TMEM50A RPL21 NCAPD2 TC2N MEAF6 WDR83OS XRCC1 TAOK3 ITGB2 RPL23A PPIF FNBP4 ANAPC15 MPST NPM1 TMA7 HSPH1 U2AF2 RNPS1 ACAA2 NDUFA7 SH2D2A GLIPR1 MBP PIN4 FBXO5 RPL36A POP4 VDAC3 S1PR4 CENPM PPP1R18 NDUFA11 PSMA1 PTPRA POLR2L ABHD17A MRPL37 NDUFAF3 NEDD8 NDFIP1 CHEK1 SURF4 CKAP5 RAB11FIP1 VCAM1 TUBA1A CCL4L2 PERP ARPC4 CKS1B KIFC1 MRPS6 FAM133B RPL27 PIP4K2A SAT1 SMS CD38 MT-ND5 NCAPH2 FDPS SUMO2 MICB AURKB TMEM109 CCT4 CD47 EVL SP140 EID1 PSMB10 TSEN15 CTSW PPIA ACAP1 PSMA4 RBPJ SEC61G ID1 CENPF ZC3H12A UBE2D2 LAT DDOST APH1A CSNK1A1 SEC14L1 SERTAD1 RPL35 SFXN1 NFKB1 NOSIP CALCOCO2 MIEN1 DUSP10 HSP90AB1 KIF2C RAC2 ARHGAP9 UQCRQ GIMAP7 BAZ1B BCAP29 AKR1B1 CENPX SNX10 FTL RAB11A PRMT2 ENO1 PLEK TRA2A PGAM1 SMC1A HNRNPK RPL22 HINT2 FOXM1 SLFN5 MAP2K3 COMMD4 PTPRCAP MBNL1 NDUFB3 HNRNPM LYAR AK2 CHST12 LGALS3 MPG PIK3IP1 ICOS LAYN ALOX5AP HMGB3 UBL5 CCDC107 BPTF ARHGEF3 TGFBR3 CMC2 HLA-F SFPQ PIM2 ISG20 CCSER2 NME1 PSMB7 DPM2 IRF1 GLRX5 ARGLU1 SUZ12 PRF1 CD3E NDUFA6 DUT LEPROTL1 CTSD TPST2 PSMB3 IGFLR1 SCAMP2 LAMTOR4 DYNLL1 ERC2 TIMM17B MAP3K2 NAPA ETFB SUPT16H RILPL2 CDT1 PNISR H2AC14 GLG1 RNF19A KIF20B TUBB2A SP100 RPL29 UBE2T RPL10 SNRPD3 RPS11 HSPB1 TKT HLA-DMA MRPL17 ATP5MJ CSK RPL24 AMD1 LDHA LMNA H2AC20 PSMB9 TMEM123 EIF4B ILF2 DENND2D DSTN PFKFB3 GGH KDELR1 PELI1 SNRNP40 PKM PSMD14 FOS MT-CYB SQLE PTBP1 COPE MT-CO2 NDUFB7 SNRPC MIDN DNAJC15 HAVCR2 RPS3A RRM1 SOCS1 RNF187 SMAP2 PARK7 SIGIRR JPT1 TXNIP CCR7 OASL NR4A2 BAX SRPK2 KHDRBS1 MRPL13 TRAT1 PLAAT3 MSN PRKCB JMJD6 AHI1 DNAJB4 CHMP5 HLA-DPA1 LIME1 RPS2 GBP1 ZBTB38 RPL41 MND1 PRDX5 DHRS7 RPS14 GADD45B TTC1 CDK2AP2 H1-5 HLA-E ACAT2 DCAF7 VAMP8 BACC1 RPL19 AKR7A2 RORA NAP1L4 NDUFC1 ESD CD5 CRTAM HCST LSM5 TAGAP PHF5A FANCA ATF3 YPEL5 NUDC PLAAT4 PSMD7 TRIR EIF3J TMEM106C BLOC1S1 SCCPDH MAZ TCF7 HAUS1 YWHAB EIF3I BHLHE40 PTPN22 CEBPB LRRFIP1 RNF167 TACC3 HSPA9 COXFA4 BANF1 STK10 GNG5 ID2 KLF2 PIGT BCL2L11 RPL18 PRPSAP1 CARD16 CD27 USP1 SNRPA1 LRR1 MYADM GAPDH H2AC16 CSRNP1 LBR CAMTA1 TNFRSF9 IFITM1 ANAPC11 YIPF5 SLBP TRAF5 ROMO1 SEPTIN11 UBE2A ZNF331 DGUOK ACD TSPYL1 UBB ATP5MC1 RAB29 GZMB APOL6 PA2G4 IMPDH2 JMJD1C IFRD1 PRKDC ATP1A1 CEP55 PSMB6 GNPTAB UBE2B TRAF3IP3 EIF3A ATP5MF SUMO3 TOMM5 PPP2CA SLC25A39 PSMD13 NDUFA13 RNF149 CD3D NCF1 CD2BP2 RPL23 NEU1 VBP1 ADAM10 MLF2 TMPO CDC42SE1 OST4 ADRM1 FDFT1 ATP5MC3 RTRAF SLC25A3 PDCD5 SEPTIN6 ANXA6 TEX30 HNRNPA1 ACTR3 C11orf98 AKR1A1 HCLS1 COTL1 MT-ATP8 S100A4 IER5 EIF4A1 UBE2K PIM3 SRSF2 NME2 RPL3 RBX1 RPL14 RAD51AP1 ARL4A PMF1 HTATSF1 HNRNPR ALDOA JAK1 MCM2 SRRT RPS9 DHX36 ARL4C CALM2 XRCC5 DDX6 ENO2 MRPS34 GMFG SMARCB1 MRPL51 PPP1R2 RFC4 TLE5 SMCHD1 S1PR5 CCNDBP1 CD2 GZMH DUSP4 GBP5 MAF SGO2 SORL1 SF3A2 CDKN3 CD8B NAP1L1 EIF2S2 SMC3 MAGOHB TMEM59 STMN1 SNRPF ZNF706 RNF166 MPDU1 FTH1 RPS25 FCGR3A CD70 GNLY IKBIP ARHGAP15 G3BP2 ZYX STAT4 RPA2 PTPRC RABGAP1L LSM4 ACYP1 CCND2 ZC3HAV1 LCP1 CCL3 FXYD5 TPM3 CTNNAL1 GSTP1 IKZF3 FAM3C IL21R DBI TYMP CEP78
Column: 13046_2025_3517_MOESM7_ESM.xlsx-cell_marker_genes-Table_S6_DEGs_of_T_cell_subtypes

Genes (1888): THOC3 POLR2G PTPN4 POMP GNG2 TKT HINT1 NFKB1 TTC38 SCLT1 CYB5A GZMA PAFAH1B3 TIPARP FCRL6 SET TAP2 PRPF38B PCBP2 RPS2 C11orf58 NDUFA9 ASPM PSMB10 SIT1 NUF2 NCOR1 HMGN2 TANK SRSF4 CCNI CDK2 KIF23 RAC2 EIF4E2 PDIA3 CNN2 CDCA3 DUSP2 ZFP36 GDI2 ANAPC11 WDR76 ARPC1B HLA-A MCM5 PSMD7 NUP210 PSMD9 PBDC1 C22orf39 GABARAP CTNNB1 RPL12 MT-ND3 NFATC2IP DNAJB1 KLRF1 PCLAF KGD4 UBC SHCBP1 DUT CD55 ACTB TAF7 RHBDD2 PPDPF AURKAIP1 PTPRCAP HMGB1 SRRT BCL11B RPL39L UBALD2 RPLP1 LAMTOR4 BST2 SF3A2 H2AC11 MRPS12 RPL39 BRD2 PCED1B PAPOLA ATP5MC1 MIDN PHPT1 ZYX RALY PPP1R15A HSPA9 SLC43A3 EMD RFC4 ACOT7 ACTN4 HLA-B CAPG TRIM28 HMGN3 ALYREF ECHS1 GTSE1 TPST2 RPS20 SNRPC RAP1B EEF1B2 GPR171 MYBL1 YIF1B SPATS2L MED30 ATP5MC3 ISG20 ATP5F1D RPS27L TNFAIP3 FAM3C AOAH ID3 STMN1 DHRS7 AK2 TIMP1 REEP5 PYCR2 XCL1 JPT1 KIF11 LAP3 TK1 RBBP8 DDIT3 PSMA4 ATP5F1A HLA-DMB ATF4 RNASEH2C HLTF WSB1 ACTR3 UBE2B CEBPB TAF15 STAT3 MYO1F FNBP1 H1-3 SOD1 ODC1 CITED2 SUPT4H1 RAB27A FLNA DGKZ SERBP1 ARL3 PSMC3 RPL35 MAGOH DNAJC15 HNRNPA1 PFKFB3 ACTL6A FOXM1 FAM111B PTPRA MDH1 MT-ATP8 CAPZB OAZ1 CKAP2L GBP5 LSM6 NDUFV1 BUB1 PSMD1 LGALS1 ALDOA RAN TMBIM6 SMCHD1 CD27 TMEM107 PNISR RPL19 TXNL1 IKBIP ESCO2 CDKN2A RER1 DCAF7 YWHAQ PSMC2 MPHOSPH8 PHLDA1 CARS1 YEATS4 CTSW ATF7IP IL7R LIMD2 LDHB RPL29 ACAA2 ENO1 CDCA2 H1-5 COPZ1 RPL11 UQCR10 CCT3 EIF5 SRGAP3 SPOCK2 ADK PCBP1 VDAC2 RSF1 RHOB DAD1 SYNE1 PRKCB TSPO NRBP1 ARL4A FANCI APOBEC3G OASL SNRPD2 RAD51C PMM1 NFKBIA MCL1 TRA2B GPBP1 PGAM1 PTMS KLRB1 ATP1A1 CEP78 SP140 CNPY3 RNF125 ITGA4 DRAP1 CD52 OSTF1 MRPS15 MT-ND5 UBE2C NASP SELPLG CCT4 CDCA4 MAP3K2 CNIH1 EEF1G PUF60 ITGAL RPA2 MRPL22 TXNDC17 RAB5C EIF4H RPS27A HDAC2 PPP1R18 RPL18 TAGAP POLR2H PTGER4 ACAT2 ESD RPS18 LAMTOR1 ATP6V0E1 GSTO1 SNRPD1 RASSF5 CTLA4 RBM25 ARPC5L CYB5R3 SYAP1 KPNB1 COX16 ARGLU1 S1PR1 MRPL17 KMT2E KRT86 SUMO1 CD247 LMNB1 VIM IVNS1ABP AP2S1 NDUFS5 PRPS2 CREM SMC6 ECT2 MGAT4A PTBP1 MT-ND2 COPE UBE2V1 C11orf98 TWF2 GPR65 CFL1 BAX LCP1 DCXR CPSF6 YTHDC1 RGS2 TIGIT RNASEH2B SELENOK CCND2 SIVA1 GLUL PLEK ADD3 STAT1 TSEN15 SKAP1 NAA38 BCL2 STAG1 SPCS1 PTPRE CKAP2 AP1M1 PIN4 PSME2 S1PR4 PRKCH SNX10 NOP10 CXCL13 MAD2L2 CARHSP1 RELB TSPYL1 SP100 CSRP1 HERPUD1 SDHC CD70 MRPS34 RPL18A SYNGR2 IAH1 FCGR3A KEAP1 RPL41 LY6E TUBB SEPTIN6 LRR1 APOBEC3C TRA2A TGFBR3 RTN3 EIF1 MYADM RPSA LUC7L2 RPS26 PPP2R5C TBX21 SAT1 ZFP36L2 JMJD6 RORA NAP1L4 AP2M1 POLR2E EIF3J CD81 CELF2 ATP8B4 DBF4 DDT TUBA4A KLRG1 PFKL NUTF2 HLA-DQA1 RRM2 UHRF1 MANF VRK1 NUCB1 TPGS2 GPX4 MICOS10 TMSB10 SF3B1 ARL8B ELAVL1 APRT HSPD1 GNB2 CALCOCO2 INO80E EIF4A2 SCCPDH NCAPH SUMO3 SAMD3 ATP1B3 RPS6 SMC1A TNIP3 FANCA RAB8B GATA3 H2AZ2 UTRN RPS28 IGF2R ATP5MK KLRD1 PNRC1 STIP1 TNFSF10 TFDP1 PRDM1 CDK2AP2 FNBP4 SEM1 GMPS JAK1 ANAPC15 FOS LDLRAD4 SNX5 SAMHD1 TMEM258 ZFP36L1 CAPN2 NAMPT RPL26 RPLP2 RPS15A EIF4E MRPL57 COX6C SHMT2 APIP EIF3A MEA1 RPS12 PPIB TLN1 BATF HNRNPM ZC3H12A TUBB4B CCDC107 FAF1 UBE2I ARRB2 ZNF683 BIRC5 VPS4B SNF8 CDK1 ATAD2 ARF5 NDUFB6 IGFLR1 P2RY8 GPR174 RFC2 BTG1 ISCA1 RALA H2AC12 NDUFS6 FUT8 RAB11B SUB1 TSTD1 GAPDH MPG AREG ANXA5 PSMA7 PARVG NDUFS8 ANKRD44 RNASEH2A RPL36A CYRIB ZFAND2A RAD21 LAPTM4A COXFA4 CD8B RPL21 NAPA SPON2 RPL3 MBNL1 SRSF9 CAST TPI1 SCAMP2 TAF1D HNRNPA0 ATP5F1C ATP5MJ UQCC2 GZMK MCRIP1 PERP POP4 HSPA1A EGR1 DNAJB6 RPS4X SRGN CHMP1B CD9 RNF167 TEX30 CBX3 CIAO2A EIF3E PLAAT3 CHD1 NDUFB3 SH3BGRL3 DNAJC8 CUEDC2 MSI2 DOCK8 ARL6IP4 ARAP2 TMEM179B PDE4B POLE4 LRRC59 YPEL5 TMEM123 TUBA1C SAP18 ALOX5AP ICOS ENSA IDS ADAM10 MRPL27 TESC PSMD4 IRF7 TCF19 HLA-DPB1 PDCD5 H2AC16 ETS1 PPIH OXNAD1 VPS37B HSPE1 HSPA5 EEF2 NAB1 PRPSAP1 MRPL37 CNOT6L SH2D2A RBPJ SKA2 TLE4 MRPL18 SLC7A5 HSP90AA1 S100A10 MCM7 RABAC1 RSRC1 LSM4 SRP14 BAD ELP5 PFN1 TXNIP FIBP NDUFA3 MAD2L1 UBA52 SPCS2 GIMAP7 RPL22L1 WDR83OS JARID2 TRAF5 ARF1 ANXA1 CKLF SLFN5 EIF4A1 ITGB1 NDUFA12 JUN TOPBP1 SNRNP40 H1-4 RASSF1 ZBTB7A NDUFB7 MSN PTPN22 GTF2B PSMA6 CSRNP1 RTN4 SF1 KLF3 MELK IFI27L1 FEN1 USP39 RPS9 NRM CALM3 GNAI2 XPO1 DEK SDF2L1 WDR54 UQCRQ P4HB IRF1 RUVBL2 ANXA6 GIMAP4 MKI67 LIME1 TRAPPC1 PDCD10 TC2N HP1BP3 CHCHD2 KTN1 TPX2 EMP3 MIF CRTAM BACC1 SORL1 RNF213 UBE2T USP15 IFI16 SLC25A1 SNRPF RBM38 H3-3A BTN3A2 NUCKS1 TRIM22 DDB2 UBL7 TXN2 PSMB8 ADRM1 GBP2 WDR1 GZMM NDUFA2 CYCS ATP5MF HMGXB4 MT1X ATAD5 DDX21 CD44 SLC16A3 RPS11 AKIRIN2 BABAM1 CD7 CKS1B SAR1B HELLS PRDX6 ATP5MC2 PIM3 TES PARK7 MRPS24 RESF1 CYLD FAM133B TBCB HLA-DPA1 ACAP1 CCND3 SLC3A2 KIF2C AKR1A1 SH3KBP1 DNPH1 CDC42SE2 RHOH MTHFD2 NUDCD2 SF3B2 IMPDH2 CCL4L2 CALM1 PPP1R7 JUNB KIF15 IFRD1 CDC123 PPP1R12A SH2D1A MAGOHB ATP5PO SNRPA ATP6V0E2 FAM107B H2BC9 RNF149 TMA7 PSMA1 TAGLN2 ENTPD1 NCAPD3 KIF14 PLEKHJ1 NUCB2 ST13 VCP IRF2BP2 SERP1 HPRT1 DDX6 SARAF CEMIP2 PRMT2 EIF5A ITGB1BP1 APH1A HNRNPAB BBLN COX7A2 PLK3 HCFC1R1 PHF19 UPP1 AKIRIN1 RPL17 YY1 IFI6 UBE2S COX5A ZNF706 CLEC2B CISD2 YWHAB PPP2R1A UBE2A CARD16 PPP4C DIAPH1 DNMT1 UQCR11 NME1 LITAF NONO PSAP PSMC1 S100A4 DECR1 KIFC1 FAM177A1 ACTG1 CDT1 KRTCAP2 DUSP16 NUDT21 BCAS2 PNN TPM4 CYFIP2 GLG1 CRYBG1 ITGB7 PSIP1 ARHGAP15 PDE3B ABHD17A PIM1 SNRPG PPIA SPN FIS1 KMT2A NDUFC1 PRDX5 MTHFD1 RAB11A MYBL2 KLRC1 HLA-DRB1 TYMS FOXP1 SUN2 H2AX CSNK2B UQCRFS1 TUBA1B SELENOH TALDO1 RAC1 SRPK2 ACD MRPS11 EZR BIRC3 PDIA6 AMD1 HNRNPLL PTTG1 LAYN TENT5C MZT1 NEU1 CD74 CENPM ILF3 EED RRM1 RPL37 MATK DHFR NEIL3 RPL9 TCEA1 RPL27 STAM MRPL28 GLO1 TMEM14A DYNLL1 ILF2 SF3B6 HOPX TOP2A OST4 LSM7 OLA1 CD82 SEC11A CCDC88C HNRNPA2B1 CD63 RPS16 RAB29 BTG2 RPL4 SRSF11 MT1E SLC2A3 RBM39 H3C2 PSMB9 MXD3 RHOC S1PR5 SMARCB1 RPS29 H3-3B TMEM70 LCP2 EDF1 VASP PIGT CLK1 SUZ12 SMAP2 NKTR PSMC4 SF3B4 RAB3GAP1 TGFB1 YWHAH CCT7 ARL6IP5 ARID4B ELOVL1 NABP2 EIF4EBP1 MT-CO2 CFLAR GLS TGIF1 SBDS NDUFB2 ATP5F1B YARS1 COX5B PSMB7 XRCC1 DEDD2 SRP9 NDUFB1 FBXO5 CDKN2D HMGN1 LSM3 EBP SRA1 SUMO2 APOBEC3H DNAJA1 HLA-E CTSA FKBP11 HADH COA6 RASA3 NUDC CD99 TOR3A PARP1 HLA-DRB5 COMMD4 CALM2 RPS4Y1 PMF1 ELF1 TXN PRC1 CRIP1 NCAPD2 DDOST PELI1 RNF7 MT-CO3 ITGB3BP PPP4R2 FTL NR4A1 MYO1G IFITM1 NAA50 ID2 RAD51AP1 SNRPD3 DDX39A ABRACL BPTF FAM111A TNFAIP8 SFXN1 RPL7 RPL22 COX17 FXYD5 CD164 MRPL4 CCT6A LYAR CLIC3 PNP BUB3 ODF2L GEM RPS8 JOSD1 RPL23 CCSER2 HSPH1 H1-10 MPC1 CXCR3 GZMH NOSIP RRP7A PPP1CB RBM17 PDCL3 FABP5 PXN ATP5IF1 SSRP1 MYL12A BSG MAP2K3 KDM6B HCLS1 CDKN1A GMNN CMC2 CXCR4 RPS27 TXNL4A PHB2 XCL2 STK10 RPL14 PRF1 SLA2 ARPC2 ATP5F1E HSBP1 C1orf21 IQGAP1 VDAC3 ZBTB38 PSMD2 SC5D DUSP4 EZH2 SNRPE NCAPG2 S100A6 CDC25B ETF1 NDUFAB1 RSRC2 RABGAP1L HNRNPF TMED9 ARID5A SERTAD1 PPIF ARHGAP30 SCP2 KHDRBS1 HLA-C GGH MT-ND4 CD28 TCF25 CHEK1 RPS25 ATF3 SMS UQCRC1 APMAP DEPDC1B MAPK1 IL32 PRDX1 XRCC5 ATP6V0C RECQL NAP1L1 HDAC1 ISG15 DYNC1H1 ROMO1 PPM1G DCTN3 DNAJB4 GLRX3 DHX36 ATP2B1 GYG1 MRPL11 NOP53 NCAPH2 AAK1 DUSP11 EFHD2 KLF13 PCM1 CD38 HNRNPD CIAO2B ANLN ARPC5 SQSTM1 PABPN1 RPL27A NR4A3 B2M MND1 NCF1 MYCBP2 IFNG CLSPN NDUFA11 TYROBP VOPP1 UBE2N CTSD ADSL NUSAP1 CENPP UBB DGUOK PPP2CA PRSS23 SNX9 BRCA2 ADRB2 CDK5RAP2 CORO1A AKAP13 CDKN2C STOML2 CYB5B HACD3 GUSB MASTL HDLBP SEC61G BRCA1 SYTL1 CENPN RPS3A YIPF5 MRPL51 ADGRE5 SOCS3 SQLE PTMA EIF4B LAT COX6B1 EIF3I PRKAR1A SLC5A3 TNF TUBA1A TMED2 YME1L1 PIN1 MRPS16 NIPBL TTF2 ACTR1A SCAF11 SDCBP CMC1 GUK1 RPL34 ENO2 CBX1 VPS25 RPA1 CLDND1 CDKN3 MICB CST7 ARHGAP11A SDF4 IKZF1 COPS3 RPS13 NR4A2 STK38 MT-CYB CD151 COX6A1 XBP1 EEF1A1 RFC5 DBI PSMF1 ATP5PD HDGF AHSA1 PDAP1 MTCH2 GMFG ARHGAP9 NUDT1 MT-ND6 CD3G AKNA ASF1B DCK MZT2B PKM PA2G4 H1-2 RBX1 ACTR2 GNG5 NDUFC2 GTF3C6 SMC4 HNRNPA3 ELL2 PLSCR1 CACYBP RGS1 LAMTOR5 HCST FCER1G ERN1 SRI ODF2 RCAN3 MT-CO1 TPRKB IL2RG PABPC1 LAMTOR2 STRAP GALM CDV3 HIPK1 RACGAP1 PSMD14 RALGAPA1 RBM42 RPL36AL SLBP ZAP70 CYTIP SUCLG1 SLC25A3 DIAPH3 CNTRL PLAC8 GCC2 CALR IFI27L2 KLF6 ARF4 ARL4C SNRPB CHST12 NDUFB4 LMNA ATP5MG YWHAE CDCA7 CEP55 SPC25 FLT3LG ITGB2 MPDU1 POLR2J SLC38A2 VMP1 CHCHD10 DNAJB9 YPEL3 HSP90B1 RPS10 ILK KIF20B RPL10A IER5 FDPS ZFAND5 HSD17B10 RTRAF S100A11 TMEM160 RPL30 KIF4A DTL RFC1 CD5 APOL6 PAXX CENPA ZNF331 TRAF3IP3 PSMB6 NDUFA1 HLA-DMA TRAT1 RPS19 TMEM238 DOK2 CTSC CSF1 HLA-DQB1 FOSL2 CENPH PDE4D POLR3K PYHIN1 ARHGEF3 RAB10 RNF19A TROAP RPL5 MAZ ROCK1 SKIL ZC3HAV1 IER2 DIP2A RPL13 MCM2 ACP1 RPS14 POLR2L MOB1A CSTB NDUFA7 BCL2L12 HMGB3 HIF1A CD2 SNRNP25 CCNDBP1 RPL10 SH3BGRL KLRK1 RAD51 PSMD8 NDFIP1 RPL38 CSNK1A1 MT-ND4L TAOK3 PLP2 COA3 SERPINB1 MCM3 CDK4 CCL3 PRELID1 CD47 SON NDUFA13 HTATSF1 LDHA CENPE PSMB3 EMC4 EMC9 JMJD1C MPC2 DUSP10 BTG3 CKS2 DHX15 CENPW RNASEK ZNF207 PRIM2 TBC1D10C OXCT1 NHP2 ZDHHC12 THEMIS H2AZ1 SASH3 EVI2A ORC6 ANP32B DDX17 SRSF2 PRKDC TIMM10 ADGRG1 MBP VAMP8 MCM4 TCP1 HNRNPU UBE2L3 ARL6IP6 ATM SLC25A39 FKBP1A HSPA8 TMX1 TNFSF9 CCR7 SIGIRR G3BP2 TNFRSF18 TLE5 HM13 FYN MT1F CD96 NDUFB9 PRDX2 RBBP4 EXOSC8 GSTK1 UBE2D3 KLRC4 DCTPP1 PAIP2 BHLHE40 SEC13 MT2A MYL6 RBM8A TNFRSF9 CLTA ELOB CBX5 CLEC2D MRPS6 COX7B PIM2 TGFBR2 TMPO MT-ATP6 ORMDL3 STAT4 GSPT1 HNRNPK PSMD13 PTGES3 NDC80 CCDC34 TAP1 ADSS2 NDUFS3 DTYMK UBE2L6 TMEM106C GSTP1 BLOC1S1 PTP4A2 MAPRE2 CCNB2 NFYC RPL24 PNKD RAD23A ETHE1 ITK TMEM18 AHI1 UBE2D2 PSMB1 DCPS BANF1 FGFBP2 LSM5 UBE2F APBB1IP CCT5 AP1S1 NOP58 LMF2 DYNLT3 TERF2IP ORAI1 MACROH2A1 GALNT2 CDK6 PTPRC KPNA2 RPL23A MAT2B CKAP5 RPL13A HINT2 USP1 CXCR6 NKG7 RPS5 TRIR WNK1 CYC1 MACF1 EIF2S2 TOX TRNAU1AP FASLG SRSF5 RACK1 LAG3 DDX3X CENPX TOMM5 NDUFB10 CPNE1 N4BP2L2 ZBTB1 HBP1 SNAP47 PPA1 CTNNAL1 SFPQ LBR AURKB ZWINT SDHD CBFB ZEB2 SNRPA1 GZMB DYNC2I2 MAPRE1 H2AC17 PSMB5 PDCD1 SERPINB9 ITGA1 TOB1 TMEM59 CEP152 RPL8 TUBB2A HIRIP3 AKR7A2 ETFA PSME1 SMC2 CAPNS1 RPL31 RHOA RNF166 UQCRH CCDC167 NSD2 RPN1 CMTM6 PPP1R2 GNLY TPT1 KLRC2 GNAS SLA HNRNPH1 SEPTIN1 IL6ST STMP1 CD69 NCOR2 VKORC1 PMAIP1 PBXIP1 RGS10 SOCS1 HAVCR2 SIRPG HSP90AB1 DAZAP1 RPL32 CDCA8 RSRP1 ETFB LTAP1 LRRFIP1 ERH GPI CD3D CD58 GABARAPL1 ARHGDIA DPM2 GNPTAB SUPT16H EIF2AK2 MDH2 CDC6 EIF6 MZT2A RANBP1 HAUS1 MEAF6 LYST PSMA3 SOD2 NELFCD DUSP1 GLRX ELOC IQGAP2 BCLAF1 DCTN2 GPR183 CDC20 SMC3 CX3CR1 TIPRL VAMP5 HLA-F RPLP0 MTPN PHTF2 LSM2 NUDT5 IFT25 NINJ1 UHMK1 DNAJC9 BCAP29 ACP5 ARPC4 BAZ1B RBL2 GGCT BCL2L11 KNL1 GPAA1 CAMK4 CDC45 CCNB1 CHMP5 RPS21 MAP4K1 SGMS1 CSE1L REL PEBP1 METRNL NDFIP2 VCAM1 ATP6V0B TUFM IKZF3 THRAP3 GLIPR1 TSC22D3 HMMR PRNP HADHA KLF2 CD3E CYTH1 PFDN2 RNPS1 CENPF UFD1 RBBP7 MAF GLIPR2 ANP32A UBL5 LEPROTL1 PLAAT4 AASDHPPT DSTN CCDC124 PKMYT1 SCAND1 TMEM14B UBA2 PSMG2 SEPTIN7 PBRM1 AKR1B1 COMTD1 IER3IP1 SEC61B VPS29 TMEM50A H4C3 MRPL13 SRPK1 PIK3R1 LAGE3 RILPL2 HAT1 PAG1 NME2 PCMT1 H2AC14 PHF5A FUS ATG3 MRPL54 HSPA1B EVL COX8A PER1 ANKRD28 MLF2 ATP6V1F XRCC6 SRSF3 POP7 CFAP20 NEDD8 RFC3 SAE1 ACYP1 NDUFS7 TSPYL2 RAB8A RHEB HNRNPR TMEM109 CCL5 SRSF10 NDUFAF3 PGK1 CDC42SE1 VBP1 SYNE2 KIR2DL4 RPL28 RAB11FIP1 NSD3 RAB5IF LTB CBLB RPS23 CCNA2 NDUFB8 U2AF2 ANP32E UCP2 CLIC1 GINS2 CSK PET100 SEC14L1 RPL37A CCL4 ANXA2 SARNP DENND2D SSNA1 JUND TCF7 SLC25A5 PPP5C NPM1 TMEM14C PPP1CA DLGAP5 BIN2 NDUFB11 SRSF7 TMUB1 PSMC5 NDUFV2 NCAPG ARHGDIB NXT1 GSS NR3C1 AIP CENPK PDZD11 MRPL52 PGP IFITM3 MMADHC CAP1 RNF187 MX1 IL21R RPL36 NDUFA6 KDELR1 SECISBP2L MYL6B VDAC1 IDH2 POLR2K PLK1 IFITM2 PLIN2 POLR2I CAMTA1 NHERF1 EMC6 CENPU FOSB HMGA1 CYBA LSP1 MT-ND1 ECH1 NFE2L2 SAMSN1 MCUR1 FTH1 HJURP H3C4 RPA3 PSMA5 MPST PCNA SGO2 GET3 TACC3 CD8A CD2BP2 ASXL2 SCML4 FDFT1 C12orf75 MIEN1 NELL2 LGALS3 ATP5PF PSMA2 CASP1 FMNL1 CCNH MIS18BP1 FYB1 C1orf35 BRK1 TIMM17B COTL1 POLD2 TPM3 TMSB4X AHNAK SELL GTF2A2 RIPOR2 SPTAN1 IFI35 SKP1 ARID5B SERF2 TPR NFKBIZ PSMB2 CEP57 PIP4K2A PARP8 NENF PHB1 RPL26L1 EID1 GADD45B ITGAE HLA-DRA HMGB2 YBX1 ITM2C PPP1CC PMVK HSPB1 SAC3D1 ARL6IP1 ATXN1 LIG1 MYL12B IL2RB ARPC3 EEF1E1 MCM6 EMB H2AC20 RGCC ATP5ME BOLA3 PSENEN DDX46 TYMP DDIT4 BARD1 NELFE EWSR1 ATP5PB ABI3 RAB1B TECR GLRX5 AP3S1 DGCR6L CCT2 LNPEP GBP1 PGD PRDX3 OTUB1 H2AC13 CCT8 SURF4 TNFRSF1B PIK3IP1 KIF22 CDCA5 ITM2A FKBP5 EIF4A3 MYCBP SRRM2
Column: 13046_2025_3517_MOESM7_ESM.xlsx-cell_marker_genes-Unnamed_7

Paper: PMC12379552
